Paper: PMC9438030
Source: Rummagene, which extracts columns of genes from supplementary tables. Genes are given as human symbols even where the study used another organism, and not in the table's order.

Column: Table_2.xlsx-Molecules-Molecules
Caption: levels (P ≤ 0.05) displayed in Figure 4A , with additional data shown in **Supplementary Table 2**  Click here for additional data file
Genes (525): DDX49 MAT1A CRIP1 RACGAP1 IKZF1 ATP6V1G2 HEYL ONECUT1 G6PC3 ME2 EGF RAB5A ACSL5 CDC42EP1 PLOD1 NFE2L2 ERF COL18A1 EMP1 MMP14 SIAH2 RRM2 STRAP WDR82 AARS1 TXNDC11 PCYT2 FBN2 PITHD1 MED13 GPBP1 THOC7 MLF2 NDUFS4 CLEC11A NUP54 TRAP1 TXNDC5 NBN HIF1A RORA HNRNPU TFAP2A SET THBS1 RBM25 TRIM25 AHSG DCTN1 IL5 ILF3 VIPAS39 CYGB TAF9 CRYZL1 DROSHA PTEN CYB561 H2AX ADA SEC61A1 GNA15 PITPNB VWF MPST MAPT FARP2 MYO1F POR SRF FHIT SEMA3C FGF19 SNRPB2 P3H1 RFX3 ECT2 C19orf12 RPL34 TXN2 RFXANK YWHAH NR3C2 CD38 NR3C1 FOXO1 TPTE2 F2 NR2F6 BRCA1 IGF1R HSF2 CFL1 PIAS1 DRAP1 DNAH8 RAC2 PPARGC1A ERG RPL30 VDAC3 PLS3 NOL9 TET2 TRIM47 TAF10 PGR TCF7L2 PELP1 KRAS FLT1 FNBP1 GUSB PTPRM RBM17 SCAPER YWHAZ GH1 DNAJA4 IL21R MEMO1 HDAC5 TMA16 IRF4 ECE1 FTH1 IFNK LGALS8 ARPC2 NOLC1 CDKN3 IK TGM2 LTBR BACC1 IFNG HNRNPA2B1 JUN HSD17B4 PVR CD36 LRRC4 APOOL F2R TMEM39B CERS2 ACTB THY1 NDUFAF1 PDE4B FUBP1 ETFA MSMB PSMD4 BMI1 SUB1 MT-ND4 CLCF1 APOE LMNB1 HNF4A PDLIM4 FN1 TP53 SERPINA1 RHOH FBXL5 PGM2 NDUFB7 H1-0 PTPN22 PFKFB1 CLDN7 PTK2 INSR PSMD14 PON2 ACAA1 RASSF9 CLU KPNA1 NUP50 LAMB2 THAP11 DCP1A ADGRL2 ARHGEF25 ACD IBSP PPARG DCP1B DAB1 RARB NR1I2 SNCA YIPF5 GSTA5 ADAMTS1 SLIT3 MGST1 RNPS1 MXRA7 LTC4S MAX HLA-DRA ABCF2 STARD10 S100A6 RCN1 MDC1 BRD2 AP2A1 EPB41 SAP30BP RPS8 HSD11B1 FBLN5 LAMA3 MIF TNFSF10 CKAP4 MATK SERTAD1 TMED10 HRAS ATP1B1 SEPTIN5 XBP1 CDH11 MTRR RNF20 PEX7 CFTR RPL37A RPS4X STK38 IL27RA NCF1 LLGL2 ZBTB9 NRG1 IGF1 SNRK CNKSR3 C6orf62 TES USP4 EEF1G LPL FAAH IL19 GPR39 PPARA YIF1B USP13 ATP6V1D CA4 SEC61G PRKAA2 NDUFV3 PTPN6 PSEN1 APP ESRRA HS3ST1 IFRD1 MTR MLYCD AHR IFNE EGR1 GJB6 PTPA LAMC2 MYC KLF2 SRSF11 KHDRBS2 EDF1 VCPIP1 ATP12A AR TALDO1 GDA IL3 LAS1L G3BP1 SOD1 PDLIM2 EDC4 ZEB1 YY1 GRB2 BKGD BICDL2 IL1A DNAJB4 ZBTB7A ADRM1 FSTL1 LYN OSM ABCB7 AACS HTR2A EHHADH FKBP9 PPIE FBP1 ATP5PD LHX1 AFAP1L2 RICTOR ELF2 SNAP23 NDRG1 CYP2E1 ADK PRR13 ANGPT2 FOS IFITM1 ICMT BZW1 SMC3 SEMA7A EBP ARPC3 AHI1 ERBB3 OLFML3 EEF1A2 GPD1 SETBP1 LRP8 PFKFB2 SDR16C5 EXOSC6 RBM39 VPS33A IVNS1ABP SCAP GYPC ERBB2 ATL3 HEXB PML CD180 CAVIN2 SOX11 RBMS1 GABPA LANCL1 PARP9 STC1 DHRS9 RPL26 KIF21A ITGB2 DMBT1 NCKIPSD MLEC NR4A1 PRMT6 HSPH1 PRKRIP1 IL17D CACYBP RPS5 RFX2 NCAM1 MRPL45 NUP58 GSTZ1 KLHDC3 CORO1C P4HA1 ACAP2 EIF3G PIP5K1B TNF BBC3 EDN1 STAT1 JAM2 EIF3M SLCO2A1 TP73 PIGR ATP1B3 MYH8 AS3MT HSP90AA1 CFH OLA1 DCP2 RPL24 RPL35A RCE1 C3AR1 MCFD2 KCTD8 PSMD5 GAST ADIPOQ RAB1A YWHAB PCYT1A CNPY3 RBBP4 PPP1R3A THOC2 PSMC5 MAN2C1 ARF6 PLN RFX4 SGSM3 STAU1 ENPP6 UBC CTTN DSTN PAPSS1 PAPSS2 RPL14 DDT FTL RCAN1 ARHGAP25 KHDRBS1 HERC6 TRIM10 EDEM2 STRN3 RORC ATF1 NUCKS1 APOH SPINK5 COXFA4L2 TAF12 RPL7 RRAGB SREBF1 LSM8 ADSS1 NKX2-1 PSTPIP2 DAB2IP NFYA NFYC THOC3 EIF3D ERFE NUBP1 CHD3 RAB12 RASGRF2 UBA5 ANGPTL4 OGA BHMT RNF213 CBL RFX1 GFI1 NRXN1 MYO9B IL26 AIF1 CAP1 SUGP1 SEPTIN7 RAD51B MYCN ADH1A EDC3 RAG2 ACSL4 RPL39 HTT IFI27 JAK2 SMARCA4 PLAA ATOX1 SIRAL1 MT-ND4L HSPB3 FTMT IQGAP1 GPR34 EIF2AK3 MTPN VPS26A IL13RA1 FARSB AGTR1 CEND1 COL7A1 STMN1 TLN1 PPARD IFI16 GLI1 RPL13 HOXA9 BCL7A ILF2 SEC23B SSBP1 MYH6 SERPINH1 TGFB1 PECAM1 CD44 RPS19 AGT PRL ATP5F1B ACTR6 DDHD1 CDC42 GPT
